Paper: PMC11194014
Gene lists read by software from the paper's tables and supplementary files (Rummagene). Names were converted to human gene symbols, whatever the organism studied; row order is not kept.

Column: NIHMS2000440-supplement-1.pdf-11-EpCA
Genes (7): ACTB, KRT19, SNAI1, VIM, TWIST1, SNAI2, ZEB1
